Paper: PMC9881645
Gene lists read by software from the paper's tables and supplementary files (Rummagene). Names were converted to human gene symbols, whatever the organism studied; row order is not kept.

Column: crc-22-0013-s03.xlsx-Common_DEG-Unnamed_0
Caption: Common deregulated genes between HMLE_FOXQ1 and HMLE_SNAIL1 cell lines  Click here for additional data file
Genes (2300): SET, ZNF219, BMERB1, SH3TC2, DPYSL2, SMOX, TMEM132A, PICK1, FAXDC2, LOX, PRIM1, HK2, SLC20A2, VGLL1, MRPL12, MAP3K9, DCN, BIN1, PAWR, ARHGEF28, ADRB2, SLC7A1, ZSCAN30, WFDC2, IGF2BP1, GNE, DEF6, PLAC8, SH3PXD2B, BICDL1, XPC, STX2, CLUH, CBLC, SFRP1, ADGRG1, FGFR2, MIX23, BTBD2, SLC9A9, FAM135A, ENPP1, PTPRG, RRP12, IL17RC, FBXO27, PPA1, TCIRG1, ABLIM1, TRAPPC9, C6orf120, GJB3, ITGA11, CPEB2, LGALS3, ENOX1, RAMP2, MAPK13, TP63, JADE3, PLAT, RGS14, GADD45B, KLF15, FHDC1, SLC2A9, SPINT1, TCF7L1, GABRA3, ARFGAP3, SERPINB2, RAPGEF2, EEF1D, HDAC5, CSF3, AASS, RNF130, TNS2, PAM, DDX60, RNASE7, MYEOV, PACC1, TUBA4A, IL18, PDCD10, ELOVL7, ESRP1, CCT2, SLC7A2, GNG11, NLRP3, SLC22A3, GLCCI1, AMIGO2, TBC1D8B, SDR42E1, UPP1, SYTL4, VAV2, MRPS9, SEMA3F, CCL20, AFAP1, IL31RA, C1QTNF1, CERCAM, TNC, LPAR3, ZNF750, CCNA1, IGFL3, CALU, SNX16, RPS6KA4, EPHA4, FASTKD2, SAA2, STRADB, CNR1, CEP89, PTPRZ1, ARHGAP31, EPHA1, SCARB2, PRUNE2, FHOD3, C12orf57, GJB2, SLC22A15, FZD6, CKAP4, FRRS1, CYC1, POU2F1, EPN3, ANO9, FYN, HS3ST2, BDKRB2, L2HGDH, ZNF385A, EPHB6, NR2F1, TRAK2, CMKLR1, MYO1E, CFH, ECE1, ZER1, TWSG1, PRKCZ, RAB8B, ATP8A2, LOXL1, SERPINB7, GSDMA, LPCAT2, TSPAN1, MYL9, SLC5A1, IKZF2, DGKE, SYNGR2, TSHZ3, SACK1H, TMEM237, TTLL1, ZNF124, FBXO2, PKP3, POLH, PDK2, RAB9A, TMEM141, HOXB3, P4HA3, ANP32E, MEIS2, BEND3, TMOD2, CLEC11A, PRMT6, CLMP, PPL, GSN, EPB41, SDC3, FUZ, MEIS3, PDE7B, TBCEL, RECK, CDK6, EPSTI1, DAPP1, ARHGEF3, NLE1, TMPRSS15, PITPNM1, H2BC17, SSBP1, GLUL, TDRKH, KCNIP3, KATNAL1, PAQR8, MOB3B, SATB2, ARSK, AUNIP, TGFB1I1, KLK8, PTPRB, DEPDC1B, LAMC2, TOM1L2, TGFA, RPS27L, GCC2, LRRC8D, COQ9, SIAE, FTL, SEMA4A, CAMSAP2, DGKI, RBBP8, TRIT1, NHSL1, TMPRSS4, CYRIB, TBX18, NEFH, TRPM3, CHST2, ARAP2, PFKFB4, WDR81, NRP1, WIPF1, TCEAL1, APPL2, NPDC1, MAGED1, CDH2, DNAJB4, BLCAP, ACOX3, SMARCD3, DCAF12, FAT2, EVI5L, CACHD1, ARHGAP35, FAM120B, SPOCD1, TIMP2, ATL2, RPL22, CUL4B, AKR1C3, UNC13B, PRAF2, DSC2, YARS2, PRLR, THSD4, LMLN, EXPH5, EIF1AX, MALT1, FAM91A1, ZNRF2, PCDH18, MPHOSPH6, PDGFC, MAP3K5, ZNF641, NUP37, FXYD3, PWP2, SLC25A39, KLHL13, HID1, CUEDC2, TRIOBP, PPARG, GJB4, ANKRD1, SBF2, LAMA3, TENM2, GPRC5A, SCNN1G, CRLF3, PKMYT1, ICAM5, FHIP1A, SALL1, LGALS1, FEZ2, KLK5, HIVEP1, FERMT1, HERC5, ANXA6, NAV2, PSIP1, DMTN, EPB41L4B, UACA, ARL4C, SATB1, FAM89A, METTL1, ARHGAP25, NEBL, ZEB2, TFAP4, SFN, CHN1, SOWAHC, BMAL2, GSTM3, ARFGEF3, CPQ, MOSPD3, SHISA4, MAP1LC3A, FST, LIMD1, ATP6V0B, CAB39, FBLN1, PARP3, PNPLA2, SLC1A3, NOP2, CTPS1, CCND2, PIEZO2, NXN, IFIH1, TFCP2L1, ADCY6, ZNF90, TNS3, FAM234A, FGF11, MDM2, HIF1A, ATP11A, SARM1, PAPSS2, NUDT11, NSUN2, PDE5A, FAAH2, CORO6, PERP, NPNT, HYCC1, ERVMER34-1, LPIN3, SNX32, SLC67A1, DLG4, PBX1, MAGED2, STXBP2, TBC1D30, DZIP3, LCE3D, PUM3, GNAL, CAPN1, DHRS7B, JMJD4, IGBP1, STEAP1, FOXRED2, MCAM, TIMM10, CDC45, PCOLCE2, LY6K, SMPD1, PLEKHG2, LAMC1, AP1G2, MMP28, PLEKHG4, PNPT1, NOL10, SERPINB1, TMEM263, RUNX1T1, RBMS3, ATP8B1, TACC1, WDR77, RRP9, TLE2, NISCH, AFAP1L2, DNAJB1, THAP12, BEX3, B4GAT1, JAG2, GLS2, MOXD1, GLRX, PAK1IP1, WNT5A, TK2, CDKN1A, RAP1GAP, MACC1, IFI44L, CYBRD1, FRMD3, SMIM14, MARK2, SKAP2, DLX2, JAG1, BIRC3, PARD6B, SLFN11, ITGA2, ISG20L2, AGO2, SCG2, NUP62CL, TMEM33, RNF215, IL11RA, LASP1, MAN2B2, PHYH, TPP1, SYK, TMEM8B, ORC6, AHSA1, CSF1, TUBA1A, ING4, AURKA, TNFRSF10D, REEP2, COL3A1, DPY19L1, ENOX2, P4HA1, EVA1C, GLYATL2, CLEC3B, CMTM4, ANKEF1, SMARCA1, TC2N, ITGA7, PPP2R5A, MATCAP2, KLC3, FMN1, ADGRF4, PRMT5, SEZ6L2, CRELD1, ZNF512B, WNT7B, KDELR3, HSD11B2, ATP8B2, C5, SLC44A1, SPC24, WDR17, CDK19, BDNF, ALOXE3, PEX2, MRRF, SULT1B1, TUBAL3, TFAM, SECISBP2L, DMKN, YRDC, ZNF382, KNL1, GPR87, CREG1, AFG2B, TBC1D4, CASZ1, SLC45A1, SOCS3, DDX55, STAP2, MAP3K7CL, KLK10, SEL1L, VBP1, STX1B, RASA3, CARMIL1, GPSM2, QKI, ACTG2, CSMD2, LBHD1, KRT80, TRAM2, PTX3, VDR, COL6A2, PCDH9, GPR63, OLFML3, NSUN5, FAM43A, TNKS, C6orf141, SEC31A, NDUFB9, OCIAD2, UCHL3, APH1B, ARHGEF17, DNTTIP1, PNPLA3, GLIPR1, GCLC, ZHX2, H6PD, SACK1A, ELMO3, TGM2, IDH3A, RAB15, FKBP7, LIMK2, HMGB3, CTSV, GPX7, SERPINE1, FAU, SH3BGRL, FHL3, SLC47A1, STAT2, MXRA7, ORC2, NUMBL, DNAJC2, MAP1B, FRK, KIAA1671, PHF5A, POF1B, FBLN5, ERCC2, PRMT2, PRRG4, KREMEN1, MAPK12, BASP1, ARHGEF4, ENTPD2, PRR15, SLC38A1, THBS3, TERT, MT1F, PCBD1, MYPN, RAPGEF5, SACK1G, NDRG1, COBL, TXNDC17, TEX2, ZNF618, NUDT6, CDH18, FKBP10, PNRC1, GINS2, MYO1D, GJA5, KCNK2, ADRA1B, FBXL7, PLEKHO1, CELSR2, DNAJC6, DUSP11, STXBP1, TBL1X, ADTRP, WDR43, PPP1R3C, E2F4, SDF2L1, WDR91, PMP22, ADAM19, HERC2, DET1, CHRNB1, RPP40, DMPK, HOXC10, KDM1B, GPR173, FSTL1, MBP, PIP5K1C, PSTPIP2, HOMER2, PKN1, GRIP1, GPC6, NCK2, TPRKB, ZNF385D, F2RL2, CALCOCO1, SURF2, KRT18, SHTN1, FZD7, ARL2, ZNF358, EML1, VKORC1, CDC42SE2, ID2, PPM1M, KIAA1217, UMPS, ACP7, MCM4, PPARA, SPAG1, TNFRSF10A, PCDH1, RPS24, NFATC4, SLPI, SQSTM1, PITPNC1, CTSC, PODNL1, SIMC1, TTLL12, TRIM4, ZNF114, COX10, NLGN2, ZCCHC10, CREB3L2, ANXA8L1, PLSCR1, CGGBP1, P3H1, B3GNT9, CMIP, PTAFR, WDR3, LPGAT1, EFEMP1, STX17, BEND6, ASPH, CCDC120, KAT2B, ALDH1L1, MMP16, SEMA3D, SORCS2, TAGLN, ACSL1, SLC37A1, LMO7, MGP, PEAK1, BACE1, SLC2A10, SLC6A11, LIMS2, SPRR1B, SUN2, VAMP2, SHROOM3, CBY1, AIMP2, TEX15, MPP4, TAGLN3, GCH1, DDIT4, NCF2, TARS1, P3H2, MRPL16, ADAMTSL1, STAC2, ZNF580, NECTIN3, IGSF9, SYDE1, MST1R, AP1M2, IRF6, CALD1, ATP1B1, NOLC1, AURKB, IL1R2, DCLK2, CCNA2, PLCB4, C1QBP, ABTB1, GULP1, AIG1, NRG1, ANKRD44, HSD17B11, NAV1, DNM1, ARRDC1, KRT6B, IL1A, TAF4B, FNBP1, PRRX1, TRIM47, KCTD7, UTP20, FBN2, LCN2, ARSJ, PLEKHG3, SRPX, TTC4, CXCL16, NUAK2, RNF168, IL1RN, C1QL1, SLC3A2, KIFAP3, SERINC2, TPM1, BBS1, RAB23, BCKDHA, MGARP, RANBP17, MRGBP, RPF2, PLCXD3, SLAMF7, MRM1, REPS2, PRKAR1B, ARHGAP12, HMOX2, CLDN11, MARK1, RASEF, KLHL9, SLC18B1, HBEGF, SNED1, CTNND1, TNFRSF19, HMOX1, PTGFRN, GRWD1, PLXND1, UGP2, PRICKLE1, LSR, RTN4R, IL4R, STX11, DYNLT2B, SLC35E2B, PLTP, LYPLA1, RPS6KA2, RBM47, PPARGC1B, EBNA1BP2, PLOD2, ABHD14A, HTR1B, CACUL1, RAET1E, RASSF8, SLC7A5, ELF3, MPZL2, UBR1, UBXN2B, NFIC, TSPAN9, KRT23, OVOL1, MICU1, CMTM8, PCBP4, APCDD1L, HSPA4, LHX9, MTSS1, KRCC1, SEMA3A, PRRT2, EHD3, DYSF, GALNT3, JAZF1, SLC9D1, PLK4, VPS13B, CACNB3, S100A2, MTHFD2, PLEK2, CCNE1, SNAI2, IDH2, NELFCD, RRS1, DUS3L, NCAPH, CNTN3, ABCA6, LDOC1, AQP3, PLPP4, OAS3, FRMD4A, P4HTM, PTHLH, AKAP1, P2RY2, MMP19, PIP4K2C, MAMDC2, JAM3, SLC6A20, TXNDC15, ZDHHC21, GID8, ITGB8, COL4A6, BTN3A1, S100A7, ZC3H8, MYO5C, DIAPH1, CHRNA5, CYFIP2, GPSM1, KRT15, NOL6, GPX8, IFITM2, RBP1, SLC38A4, ITGA5, PLA2G7, HDHD3, FAM180A, PSAT1, PXYLP1, ADCK2, SLC4A3, AK5, NDRG2, HSPH1, MBOAT1, ST8SIA1, ALDH1A3, ACTMAP, C1R, WNT9A, FNDC3A, PSG1, LRAT, SGSM2, NR1H3, PECAM1, APOBEC3G, RAB24, STARD13, AHR, RHBDF1, PDRG1, KLHL22, OXTR, IGFBP4, ARHGEF25, CEBPG, KRT14, SLC17A5, MRPS15, FUOM, PARD6G, DNM3, NEDD4L, SPRR2E, TMT1A, POLR3GL, PTGER4, FAT4, CSTA, FKBP4, ZNF175, GRB7, TPD52L1, SCARF2, MXD4, CARD10, AGMAT, DMBT1, FAM114A1, GTF2H3, CA13, THRA, OSGIN2, PATJ, GDF5, CCN2, PIANP, MCOLN2, ZDHHC13, TMEM170A, INPPL1, ITGB3, MAP3K3, MCCC2, CD99L2, PCSK5, KIAA0513, ISOC1, MN1, PTOV1, AK2, CDCP1, PDK3, ABCA2, PRSS8, PCSK9, SAMD5, EPS8L2, GSDMC, RRBP1, CDCA2, SLC44A3, TMC4, ABCC3, MBOAT7, SOCS5, PITX1, RNF24, NOPCHAP1, MAST4, TRIM3, TASP1, GALNT18, WDR89, NBEAL2, DCHS1, FBXO32, KIF21A, NOP16, CDH3, SH3BP4, EPCAM, FLNC, MAMLD1, GADD45A, EBAG9, SCARB1, COL1A1, SLC29A2, CEP43, AXL, PAG1, CDC42BPG, FOXO3, TRPM4, ADAMTSL4, PSMA7, YIF1B, RHOBTB1, LTBP2, MYO1B, PRKACA, IL20RB, HPD, STARD10, MARS2, PPP4R1, UBA7, RSL1D1, MAP9, MAP7, ATM, KLK6, SFXN5, LHX6, GLB1L2, ADAM8, DHRS1, TUBE1, C3orf52, GLIS1, MTUS1, OLFML2A, UGDH, CMKLR2, THSD1, ALS2CL, PID1, F2RL1, EPS8, SLC7A8, CRCT1, GNB3, LLGL2, DTD2, CCDC85C, PYROXD2, DIRAS3, EMG1, KDM7A, LAD1, SCEL, MYRF, PLXNA1, ERBB3, CDK5R1, SH2B3, TGIF2, MRPS26, IER3, SCN9A, KARS1, DNASE1L1, TTC28, DDX31, ANKRD27, SERPINB3, SH2D2A, OSR1, TCEAL3, SUCLG2, SGSH, PAK6, ROR1, CPA4, NICN1, HEXA, CCBE1, ZEB1, RABEPK, FZD2, SSBP2, NOL11, DENND5A, IL17RD, TSPAN18, PPM1H, PIP4K2A, ANKRD18A, TRIM22, PHACTR3, AZIN2, CDA, SLC35F2, INTS7, SMURF1, TMEM41A, ADGRL3, NSF, NACC2, SLC29A4, H2AC12, PNMA2, CCNB1, POLR3E, DDB2, MARCKS, TFAP2C, ANGPTL4, USP43, TGFB1, SLC4A8, IGFBP7, DLL1, TSTD1, RCN3, UTRN, PNLIPRP3, MGLL, ZNF33B, PTPRM, PDCD11, CBX6, TMEM63C, NAE1, TMEM175, PARP12, PCYT1B, SPTBN2, GOT2, PLCD1, SEC22B, PLPP1, RBPJ, LZTS2, NID1, HLTF, TRIM7, MYADM, CAND2, NT5DC1, SETD6, DPF3, DTX4, FBXW8, NOTCH2, CRIM1, GNS, RASSF9, P2RX5, NEK7, WWC3, RGS4, PGRMC2, PLAAT3, CLDN7, PI4KA, URB2, CCDC85A, HIVEP3, SYNE1, SEC23A, ETV4, CD59, ADGRB2, PAIP2B, PLPP3, ARSA, FBLN7, FAM120C, ZCCHC24, MMP9, HTR1D, FZD5, SCN8A, LMOD1, VEZT, MAPK6, FADS2, FAM13A, HACD1, KLF6, PMM1, AOX1, TSPYL5, ITGBL1, PDCD2L, KLF12, DTWD2, OSBPL2, QTRT2, YEATS4, IFI6, TXN, S100P, TRAF3IP2, SASS6, ADAMTS2, LHX1, RGL1, CA8, NAGA, MRPL19, ALCAM, SLC25A4, PRICKLE3, DLK2, DGKB, CCNJL, FLRT3, TLN1, EVA1A, GET1, NDUFAF4, PTGS2, CNTN1, CDK5RAP1, SPRR2A, BNIP3, TMEM138, RASSF6, PNP, CLTB, SEL1L3, PLEKHA7, NUCB1, KITLG, DNAJA3, FAIM2, FGFR1, NR1D2, CUTA, PARVA, NEK9, TCEAL9, CCDC80, CWH43, SLC25A13, MRPS12, ANPEP, OPN3, MLKL, EPG5, ZMYM3, TCEAL4, GRHL3, APOD, SLC38A6, CTH, SIX3, CORO2A, CPVL, HSPA2, GALNT10, POFUT2, RIPK2, PBDC1, VEPH1, UHRF2, RBM28, MRC2, HMGCL, PPP4R4, LAMB3, MTFR2, IVL, CHST7, SLC46A1, ABLIM3, SHFL, TPD52, IL13RA2, NIPAL1, ALDH6A1, RNF128, BTBD3, PLA2R1, EIF2S2, BID, IPO4, UTP15, BNIP3L, MLPH, SPARC, NALCN, TAF5L, PDE6D, PDGFRB, SLC16A3, XPO4, AHCY, SRSF8, ZNF709, EHD2, PLD5, SGPP2, GINS1, NMT2, ST6GALNAC2, CXCL1, CAPN5, VWA5A, NPM3, GREM1, CRAT, HEATR1, ZMYND8, DDR2, KRT8, TBC1D14, FRAS1, TGM4, FBXO36, TMTC1, OTUD1, IL22RA1, ZNF609, BRMS1, BRI3BP, MPZL3, TRIM29, TCN2, ADGRG6, MCOLN3, KIAA0040, DPH2, PLEKHH2, TMEM184A, AHCTF1, NIT2, SH3RF3, SRR, PKIB, LIN7A, HSDL1, FERMT2, PDE7A, RIPK4, BTN3A3, RPS6KA1, CHKA, PRKG2, ORAI3, CPNE7, TPM2, MAL2, SEMA4D, NTN4, INPP4B, BCL11A, ODC1, TFPI, NIPAL4, TMEM40, MAN2A1, OSR2, SH3BGRL2, ABI3BP, PCYOX1L, JUP, GATA6, EXTL2, NAA25, SNRPF, GGT5, CARNMT1, FOXC2, STS, ATP6AP2, ETV1, ME1, APBB1, GLB1L, RERG, PDGFRL, ATP11C, ZFYVE1, LIFR, UBASH3B, CLCN3, LAMB2, CSPG4, GSTM4, ZC3H12A, MYO5B, F3, FARSA, UNG, NFIX, FAT1, FKBP11, LYPD6B, LRP1, IP6K3, AKAP12, CCT5, MICAL1, MYLK, BCAM, STXBP5, CASP1, PRKCA, ENTPD1, LNPK, TNFAIP3, RDH10, FGD6, GDF11, PREX1, NEK6, PNO1, TSPAN33, SPHK1, VASN, DENND2A, SRGAP2, DNA2, AEBP1, CYP1A1, FMNL3, ACTA2, PRDM8, ARID3B, TWIST1, SLCO1B3, PRC1, NEGR1, SPRR1A, IFRD1, ABCG2, LRATD2, TXNIP, NIFK, SH3RF2, CNKSR1, TCOF1, E2F5, RCC2, TSPAN5, NRSN2, PTPRF, SOX15, IL1B, DCAKD, PFKFB2, ZNF503, PLPPR2, CHST11, DNAH1, ANKMY2, VIM, RFX8, PLAG1, TRMT11, IL1R1, FBXL6, MAP3K1, PJA2, GBP6, FBXO16, SH2D5, TMEM154, SLC31A2, ADGRA2, DUOX1, SMOC1, SACK1B, ESPL1, WDR12, PIM2, DSCAM, PTPN3, PAN2, SORT1, LPIN2, CHMP4C, SLC12A2, ACKR1, HTRA1, SMPD2, DUS1L, TTLL4, TRIB3, MYBBP1A, ACO1, DAB2IP, SLC2A12, ZNF704, IP6K2, ALDH1B1, DUSP16, WDR53, SMYD2, MRTO4, DENND5B, CSF1R, COL6A1, MISP, ASB9, SERPINF1, BCL6, AAMDC, IL6ST, KLF8, ANKRD13B, ARHGEF6, DOCK1, PLSCR4, SIRPB2, ALAD, PAQR5, CLDN1, HSD3B7, GEMIN4, POLR1B, DIXDC1, AKR1C1, ATP9A, ME2, COPZ2, DSC3, SORD, RPS23, MAPK7, TES, VEGFA, CDS1, KANK2, HR, TTF2, KRT17, RIGI, DDAH1, HGSNAT, ZNF608, TLL1, MTFR1L, HSPE1, F2R, KLF9, ZDHHC12, FRMD4B, SECTM1, GASK1B, NES, EPHB3, NOVA1, TOM1, PROSER1, PUS1, LRRC1, CD99, PSCA, IL32, CYCS, PPP2R3A, CHAC1, PLA2G4A, CADPS2, TOMM40, ATP12A, PI3, TUBG2, FZD3, ST6GALNAC6, GM2A, CCDC69, ZBED2, SEMA5A, SLITRK5, EFNA5, ARPP19, SIX1, RAB3IP, MAP2, EPS8L1, FAM169A, CMAS, RCN1, ZNF485, OSBP2, DHRS9, TNFAIP6, CA2, NAA10, EHF, PTGES, EPAS1, LYN, CCN1, KCTD1, DPY19L3, TAF1A, RPL7L1, ARTN, A2ML1, KRT6A, ABTB3, CAP2, SLC9A5, FAXC, TSPYL4, RAB19, RAVER2, IRS2, TIMM8A, ARLN, CHMP2B, TMEM158, FGFRL1, COX17, ARMC6, PDZD2, TSR1, STYK1, STC1, SAMD9, C6orf132, NDUFA9, STRBP, MAP1A, SIDT2, ZSWIM6, SERTAD4, ARG2, ARHGAP22, DDX27, ARMCX1, POLR3B, PLS3, HOMER1, NR2F2, TMEM171, TMEM216, TMTC2, HSPA9, BNC2, DUSP6, OTUD5, FAM167A, CBX7, ZSWIM8, PDK4, WBP1L, PIGT, MACROH2A1, MCTP2, RPUSD1, SGCB, ELAC2, HS3ST3A1, ARHGEF9, PLS1, WNT5B, CORO1A, SERPINB9, RAB25, GEM, TBX3, TFB2M, ARHGAP24, KRT5, ZNF292, HSPG2, CAMSAP3, OCLN, HLX, TSPYL2, KCNK5, MDFI, GRHL2, DOK5, PPP1R14C, EFNA1, NIP7, CADM4, DSG2, CCDC102B, MYH15, PM20D2, INSC, MRPL35, CDK1, NRCAM, MMP2, ACER3, ADAM21, PRKCH, ABCA12, TTLL3, TMEM51, FGFBP1, TMEM255B, CDH4, CGN, OFD1, ST6GALNAC5, FLII, ZNF160, B3GNT3, CREB5, PNPO, KCND1, BTG2, PRPF4, SGK3, ST6GAL1, NUDT14, SMPDL3B, CARD8, EFEMP2, ZC3H15, PLAGL2, SERPINB13, HOOK1, DKC1, BGN, MTIF2, PLA2G15, PPP1R13B, CD24, DST, TGM1, LHPP, VPS26B, DOCK4, NMU, RHOBTB2, IL33R, ERGIC1, PUS7, IKBIP, TNS4, TCEA2, CYB561, SDC2, ZBTB38, LPAR2, ADAP1, FAM110C, MRGPRX3, ACD, CDC42SE1, SPINT2, ZNF512, RNF182, BMP4, MAPK3, HERC4, RTKN, HOOK2, GGCT, HHIP, GLT8D1, KAZN, CALB1, TMX2, MARVELD2, IARS2, MST1, P3H3, EXOSC4, SLC25A19, TRO, IFFO2, TBC1D9, ASPHD2, INO80C, CDKL2, HIPK2, TMEM255A, AMOTL1, TTC22, ARHGAP18, CERS4, FAM110A, PIM1, CCDC191, STOM, MBD5, POLN, DSG3, ST14, NREP, SMAD1, CRYAB, TXNL4B, CNIH3, MSRB3, EIF2S3, ABCG1, PLD3, EPHB2, PAMR1, NOP58, POLR1G, SERPINA3, GNG2, LDLRAD3, LMCD1, TENM4, ITPRIP, CDC50B, LRRC8A, PIGW, ANKRD22, ARMCX2, APPBP2, MRS2, WIPI1, H4C2, GALK1, SOX9, SFXN4, SLC43A1, HERC6, MTMR11, COL17A1, CSRP1, RRAS, CPS1, FNDC4, INHBA, CNTNAP1, DNTTIP2, PSD4, GABRE, PROS1, AGRN, CUL7, ZNF428, IRF5, PROSER2, TPT1, GPR4, DUSP14, DCTPP1, TINAGL1, HEPHL1, NME4, PRPSAP2, YDJC, SEMA4B, UBE2C, RHOB, FUT1, ADAM12, SCML2, ANGPT1, CCR10, LPAR5, ARMCX3, UCHL5, IFNLR1, LPP, COL7A1, DPP3, NEDD9, SYT11, OTUB1, PLAU, OVOL2, MFGE8, STX3, PSEN2, MALL, ADAM9, SLC26A11, GFOD1, RBM41, KIRREL3, CALB2, NUDCD2, S100A8, SLC39A8, PPP1R15A, TAF1D, MED30, HPCAL1, TTC3, PCLO, BCAP31, ECE2, DUS4L, DSCC1, MED17, BCAS3, SYNC, ITFG2, CREB3L1, TDG, KDF1, ANK3, TRPS1, PDK1, SKA1, TAP2, ALDH3B1, SEC11C, CHORDC1, PIAS3, HYI, ITPR3, ANKRD50, GEMIN5, MTFP1, VSTM2L, LIX1L, DSEL, GLIS3, SH3PXD2A, SLC22A23, GGT6, FOXM1, STC2, SLC27A2, FOXL1, THG1L, HOOK3, LYPD3, CYP4F11, NUDT15, DHX37, WDR4, GTPBP8, CITED2, GPR176, SLC5A3, KCNJ15, GLUD1, JPH1, ZNF76, SACK1F, VSNL1, SLC7A11, MARVELD3, PTPN6, NAXE, POSTN, SEC31B, KRT7, PMEPA1, RASSF5, DTX3, COL1A2, TRMT2B, PIDD1, SULF2, SLIT2, ZFHX4, KRT81, MTMR2, LAMA1, ZYG11A, MAP3K12, TMT1B, STARD4, RRP15, KCNQ5, RNF44, LTBP4, FAM50A, HBP1, AGL, PRKD1, PRRT3, GNB4, GPATCH4, FXN, SESTD1, S100A9, BLTP1, NNT, GJB5, PSPH, GSPT2, TGFBI, HSPD1, DCP1B, ZDHHC23, THY1, TMOD3, ABT1, SLC29A1, FAM81A, SH2D3A, SLCO2A1, PDCL3, SLC35E4, DOCK11, LIMCH1, WNT7A, SLC41A2, ITM2C, DAB2, EXOC6, B4GALNT3, CLCA2, SCD5, LCP1, S100A14, TMUB2, MME, NNMT, KCNK1, ADD1, C1orf210, PTGER2, CNPY4, BPGM, PRSS3, ETFDH, ZHX3, SNX10, FLT3LG, CTIF, PLP1, MVK, DAP, SOX12, ORAI2, GBE1, CDH1, CYB5R3, ZNF43, MDK, SV2A, FIBIN, KLF5, TNFRSF21, ARHGEF37, C1orf74, HSD17B2, GAMT, ECH1, WDR74, LARGE2, HRG, ITCH, VPS11, SLC39A13, LRRK1, FRY, BICC1, RNF19B, LYPLA2, KYAT1, SLC35G1, RAB38, FLRT2, IFITM10, ARL6IP5, GALNT14, WWC1, PDSS1, NRARP, COL5A2, DDX18, UBXN7, VASH1, SAMD12, BAIAP2L1, USP11, ARID5B, GATA3, SAV1, PLIN3, XPO5, CCN6, ADGRA3, RHOD, KATNB1, TSC22D1, ZBTB16, VPS37B, NOC2L, ABCA8, ANXA3, LAMA4, KLHDC8B, ALDH3B2, TFRC, CD9, KCNK6, GRPEL1, RGS5, MVB12B, PCED1A, RNF213, NIBAN2, PTPRS, TMCC3, ARHGEF12, PROM2, GCA, SCUBE3, TOM1L1, NOTCH3, ABHD17C, RIMS3, SLC2A3, TMEM44, STK26, ANKFN1, PHF21A, NUCB2, CKMT1A, CSF2, COBLL1, SERPINB5, HEG1, FGFR3, POU6F1, ADAMTS1, CCL5, WDTC1, PEG10, ZNF862, CPPED1, MOCOS, DOCK10, PTN, CYYR1, DUSP7, DNMBP, GALNT15, CCDC190, ARHGAP27, IFITM1, RNF43, PTPN13, C1orf116, MGAT5B, L3MBTL3, MRPL58, PLAGL1, VANGL2, RABAC1, MAGEH1, ZCCHC8, ENO2, RHOQ, IL24, RND3, FRMD6, CHRDL1, FLVCR2, TMEM79, CAMK1, SIX2, RIMS2, ZFP64, SLC12A8, ADGRF1, VPS9D1, SERINC1, ADHFE1, SULT2B1, COL6A3, SPRR2D, C14orf132, MFAP5, KPNA7, PLEKHH1, CD63, GAS6, KLK7, PEPD, TMF1, PKD2, ZNF136, RDH13, PIK3R1, IGFBP6, PTGS1, PRSS12, COL4A5, PODXL, IDUA, TTC27, CADM3, DRC9, GDAP1, TLE4, ANO10, MFNG, PTGFR, CLDN4, TM2D2, MICAL2, S100A6, FOXN3, GFPT2, DDX46, ECM1, FGF5, SLFN13, PIK3C2G, PGGHG, HES7, CLMB, CHD7, LYAR, CRIP2, IMP4, SERPINB8, GART, TACSTD2, IGSF3, CIAPIN1, DDX21, ST3GAL2, AREG, SBSN, PKP2, KMT2E, CAMK2D, GLIPR2, KRT16, NAT10, KCNMA1, RAB3D, LOXL3, ID3, GLI2, TMEM87A, GLI3, ACKR3, PUSL1, DNER, ITGA10, MPP1, RNF150, CYP27B1, GCNT1, XDH, PBXIP1, PDE4A, VAMP8, MVP, NDFIP2, GDPD5, ABCA1, SERPING1, UBE2L6, IL13RA1, ESRP2, CNRIP1, ADD2, SPEG, FAM229B, DPYD, TM4SF1, MFSD6, ZNF251, GRB14, LRPPRC, WDR5, ARHGEF40, WDR37, TGFBR3, MIMS1, DSP, EMB, NARS2, ANO4, PRR16, TXLNG, AMPH, FBN1, QRFPR, ETV5, ENPP2, MCRIP1, MROH6, PCOLCE, LIPG, ITGB4, EPHX4, PCGF1, UNC13D, CBLB, TMEM43, NRBP2, TRAP1, SULF1, MRPL21, IFI30, LOXL2, MREG, PRRG2, C3, LRRC23, HDAC6, SEC24D, IGFL1, JADE1, TNFRSF9, TENM3, XK, EIF3J, SAA1
